Paper: PMC6811651
Gene lists read by software from the paper's tables and supplementary files (Rummagene). Names were converted to human gene symbols, whatever the organism studied; row order is not kept.

Column: DataSheet_1.doc-3-Gene
Caption: Sequences of primers for SMAD7 siRNA  Click here for additional data file
Genes (6): POU5F1 NANOG ABCG2 SOX2 SMAD7 GAPDH

Column: DataSheet_1.doc-4-Antibody
Caption: Sequences of primers for SMAD7 siRNA  Click here for additional data file
Genes (8): SMAD3 NANOG SMAD7 SMAD2 GAPDH ABCG2 SOX2 POU5F1
